Paper: PMC10186979
Gene lists read by software from the paper's tables and supplementary files (Rummagene). Names were converted to human gene symbols, whatever the organism studied; row order is not kept.

Column: main.nxml--Unnamed_0; main.nxml--Constructs
Caption: fit of the standardized root mean square residual (SRMR), and the normed fit index (**Table 5**)  Assessment of the structural model fitQualityROSCRESCRODIPERF
Genes (5): DCUN1D1, SLC4A1, C1orf146, CALR, FABP9
